Paper: PMC3348545 (part 5 of 8)
Source: Rummagene, which extracts columns of genes from supplementary tables. Genes are given as human symbols even where the study used another organism, and not in the table's order.

Column: NIHMS263168-supplement-3.pdf-229-PYY3
Caption: genes in WM262 cells, whereas there is minimal binding in WM451Lu cells (Fig. 3c, **Supplementary Tables 1**)
Genes (13): AKAP4, BMP15, CCNB3, DGKK, GSPT2, MAGED1, MAGED4, MAGED4B, NUDT10, NUDT11, SHROOM4, XAGE1B, XAGE2

Column: NIHMS263168-supplement-3.pdf-230-XAGE1B
Caption: genes in WM262 cells, whereas there is minimal binding in WM451Lu cells (Fig. 3c, **Supplementary Tables 1**)
Genes (23): FAM120C, FAM156A, FAM156B, FGD1, GNL3L, GPR173, HSD17B10, HUWE1, IQSEC2, ITIH6, KDM5C, PHF8, RIBC1, SMC1A, SPANXN5, SSX2, SSX7, TSPYL2, TSR2, WNK3, XAGE1B, XAGE3, XAGE5

Column: NIHMS263168-supplement-3.pdf-231-MAGED2
Caption: genes in WM262 cells, whereas there is minimal binding in WM451Lu cells (Fig. 3c, **Supplementary Tables 1**)
Genes (44): ALAS2, AMER1, APEX2, AR, ARHGEF9, ASB12, AWAT2, EDA, EDA2R, EFNB1, FAAH2, FOXR2, HEPH, KLF8, LAS1L, MAGED2, MAGEH1, MSN, MTMR8, NALF2, OPHN1, OTUD6A, PAGE2, PAGE2B, PAGE3, PAGE5, PFKFB1, PJA1, RRAGB, SPIN2A, SPIN2B, SPIN3, SPIN4, STARD8, TRO, UBQLN2, USP51, VCF2, VSIG4, YIPF6, ZC3H12B, ZC4H2, ZXDA, ZXDB

Column: NIHMS263168-supplement-3.pdf-232-IGBP1
Caption: genes in WM262 cells, whereas there is minimal binding in WM451Lu cells (Fig. 3c, **Supplementary Tables 1**)
Genes (49): ABCB7, ARR3, AWAT1, CDX4, CHIC1, CITED1, CXCR3, DGAT2L6, DLG3, DMRTC1, ERCC6L, FGF16, FOXO4, GCNA, GDPD2, GJB1, HDAC8, IL2RG, ITGB1BP2, KIF4A, MAGEE1, MAGEE2, MED12, NAP1L2, NEXMIF, NHSL2, NLGN3, NONO, OGT, P2RY4, PABPC1L2A, PABPC1L2B, PBDC1, PDZD11, PHKA1, PIN4, RAB41, RLIM, RPS4X, RTL5, SLC16A2, SLC7A3, SNX12, TAF1, TEX11, UPRT, ZCCHC13, ZDHHC15, ZMYM3

Column: NIHMS263168-supplement-3.pdf-233-ATRX
Caption: genes in WM262 cells, whereas there is minimal binding in WM451Lu cells (Fig. 3c, **Supplementary Tables 1**)
Genes (54): APOOL, ARL13A, ATP7A, ATRX, BRWD3, BTK, CENPI, CHM, COX7B, CPXCR1, CSTF2, CYLC1, CYSLTR1, DACH2, DIAPH2, DRP2, FAM133A, GPR174, HDX, HMGN5, ITM2A, KLHL4, LPAR4, MAGT1, NAP1L3, NOX1, P2RY10, PABPC5, PCDH11X, PCDH19, PGAM4, PGK1, POF1B, POU3F4, RPA4, RPL36A, RPS6KA6, RTL3, SATL1, SH3BGRL, SRPX2, SYTL4, TAF7L, TAF9B, TBX22, TENT5D, TGIF2LX, TIMM8A, TMEM35A, TNMD, TRMT2B, TSPAN6, XKRX, ZNF711

Column: NIHMS263168-supplement-3.pdf-234-GLA
Caption: genes in WM262 cells, whereas there is minimal binding in WM451Lu cells (Fig. 3c, **Supplementary Tables 1**)
Genes (34): ARMCX1, ARMCX2, ARMCX3, ARMCX5, ARMCX6, BEX1, BEX2, BEX3, BEX4, BEX5, GPRASP1, GPRASP2, GPRASP3, H2BW1, HNRNPH2, MORF4L2, NXF2, NXF2B, NXF3, PLP1, RAB40A, RAB40AL, RAB9B, TCEAL1, TCEAL2, TCEAL3, TCEAL4, TCEAL5, TCEAL6, TCEAL7, TCEAL8, TCEAL9, TMEM31, ZMAT1

Column: NIHMS263168-supplement-3.pdf-235-MCART6
Caption: genes in WM262 cells, whereas there is minimal binding in WM451Lu cells (Fig. 3c, **Supplementary Tables 1**)
Genes (47): ACSL4, ALG13, AMMECR1, AMOT, ATG4A, CAPN6, CHRDL1, CLDN2, COL4A5, COL4A6, DCX, DNAAF6, ESX1, FAM199X, GUCY2F, HTR2C, IL13RA2, IL1RAPL2, IRS4, KCNE5, LHFPL1, LRCH2, LUZP4, MID2, MORC4, NRK, NUP62CL, NXT2, PAK3, PLS3, PRPS1, PSMD10, PWWP3B, RADX, RBM41, RIPPLY1, RNF128, RTL4, RTL9, SERPINA7, TBC1D8B, TEX13A, TEX13B, TMEM164, TRPC5, TSC22D3, VSIG1

Column: NIHMS263168-supplement-3.pdf-236-AGTR2
Caption: genes in WM262 cells, whereas there is minimal binding in WM451Lu cells (Fig. 3c, **Supplementary Tables 1**)
Genes (43): AKAP14, ATP1B4, C1GALT1C1, CT47A1, CT47A10, CT47A11, CT47A2, CT47A3, CT47A4, CT47A5, CT47A6, CT47A8, CT47A9, CT83, CUL4B, DOCK11, IL13RA1, KIAA1210, KLHL13, LAMP2, LONRF3, MCTS1, NDUFA1, NKAP, NKRF, PGRMC1, RHOXF1, RHOXF2, RHOXF2B, RNF113A, RPL39, SEPTIN6, SLC25A43, SLC25A5, SLC6A14, SOWAHD, STEEP1, TMEM255A, UBE2A, UPF3B, WDR44, ZBTB33, ZCCHC12

Column: NIHMS263168-supplement-3.pdf-237-CT47_5
Caption: genes in WM262 cells, whereas there is minimal binding in WM451Lu cells (Fig. 3c, **Supplementary Tables 1**)
Genes (11): CT47A1, CT47A10, CT47A11, CT47A2, CT47A3, CT47A4, CT47A5, CT47A6, CT47A7, CT47A8, CT47A9

Column: NIHMS263168-supplement-3.pdf-238-CT47_3
Caption: genes in WM262 cells, whereas there is minimal binding in WM451Lu cells (Fig. 3c, **Supplementary Tables 1**)
Genes (42): ACTRT1, AIFM1, APLN, BCORL1, CT47A1, CT47A10, CT47A11, CT47A2, CT47A3, CT47A4, CT47A5, CT47A6, CT47A8, CT47A9, DCAF12L1, DCAF12L2, ELF4, ENOX2, FRMD7, GLUD2, GPR119, GRIA3, IGSF1, MBNL3, OCRL, OR13H1, RAB33A, RAP2C, RBMX2, SASH3, SH2D1A, SLC25A14, SMARCA1, STAG2, STK26, TENM1, THOC2, UTP14A, XIAP, XPNPEP2, ZDHHC9, ZNF280C

Column: NIHMS263168-supplement-3.pdf-239-MBNL3
Caption: genes in WM262 cells, whereas there is minimal binding in WM451Lu cells (Fig. 3c, **Supplementary Tables 1**)
Genes (43): ADGRG4, ARHGEF6, ATP11C, BRS3, CD40LG, CT45A1, CT55, F9, FGF13, FHL1, GPC3, GPC4, GPR101, HPRT1, HS6ST2, HTATSF1, INTS6L, LDOC1, MAP7D3, MCF2, MMGT1, MOSPD1, PABIR2, PABIR3, PHF6, PLAC1, RBMX, RTL8A, RTL8B, RTL8C, SAGE1, SLC9A6, SOX3, SPANXA1, SPANXA2, SPANXB1, SPANXC, TFDP3, USP26, VGLL1, ZIC3, ZNF449, ZNF75D

Column: NIHMS263168-supplement-3.pdf-240-SPANXA2
Caption: genes in WM262 cells, whereas there is minimal binding in WM451Lu cells (Fig. 3c, **Supplementary Tables 1**)
Genes (41): AFF2, CD99L2, CNGA2, CSAG2, EOLA1, EOLA2, FATE1, FMR1, FMR1NB, GABRA3, GABRE, GABRQ, GPR50, HMGB3, HSFX1, IDS, MAGEA10, MAGEA11, MAGEA2, MAGEA4, MAGEA6, MAGEA8, MAGEA9, MAGEC1, MAGEC2, MAGEC3, MAMLD1, MTM1, MTMR1, PASD1, PRRG3, SLITRK2, SLITRK4, SPANXA1, SPANXD, SPANXN1, SPANXN2, SPANXN3, SPANXN4, TMEM185A, UBE2NL

Column: NIHMS263168-supplement-3.pdf-241-MAGEA2
Caption: genes in WM262 cells, whereas there is minimal binding in WM451Lu cells (Fig. 3c, **Supplementary Tables 1**)
Genes (46): ABCD1, ARHGAP4, ATP2B3, AVPR2, BCAP31, BGN, CCNQ, CETN2, CSAG1, CSAG2, DUSP9, EMD, FLNA, HAUS7, HCFC1, IDH3G, IRAK1, L1CAM, MAGEA1, MAGEA12, MAGEA2, MAGEA2B, MAGEA3, MECP2, NAA10, NSDHL, OPN1LW, OPN1MW, OPN1MW2, PDZD4, PLXNB3, PNCK, PNMA3, PNMA5, PNMA6A, RENBP, RPL10, SLC6A8, SRPK3, SSR4, TEX28, TKTL1, TMEM187, TREX2, ZNF185, ZNF275

Column: NIHMS263168-supplement-3.pdf-242-DNASE1L1
Caption: genes in WM262 cells, whereas there is minimal binding in WM451Lu cells (Fig. 3c, **Supplementary Tables 1**)
Genes (35): ATP6AP1, BRCC3, CLIC2, CTAG1A, CTAG1B, CTAG2, DKC1, DNASE1L1, F8, F8A1, F8A2, F8A3, FAM3A, FAM50A, FUNDC2, G6PD, GAB3, GDI1, H2AB1, H2AB2, H2AB3, HMX1, IKBKG, IL9R, LAGE3, MPP1, MTCP1, PLXNA3, RAB39B, SLC10A3, SPRY3, TMLHE, UBL4A, VAMP7, VBP1

Column: NIHMS263168-supplement-3.pdf-243-LOC389833
Caption: genes in WM262 cells, whereas there is minimal binding in WM451Lu cells (Fig. 3c, **Supplementary Tables 1**)
Genes (43): ANO9, B4GALNT4, BET1L, CDHR5, CIMAP1A, CRLF2, DEAF1, DRD4, EPS8L2, GATD1, HRAS, IFITM1, IFITM2, IFITM3, IFITM5, IRF7, KIR2DL2, KIR2DL4, KIR2DL5A, KIR2DL5B, KIR2DS1, KIR2DS2, KIR2DS3, KIR2DS5, KIR3DS1, LMNTD2, LRRC56, NLRP6, PGAM4, PGGHG, PKP3, PSMD13, PTDSS2, RASSF7, RIC8A, RNH1, SCGB1C1, SCT, SIGIRR, SIRT3, TAF9B, TALDO1, TMEM80

Column: NIHMS263168-supplement-3.pdf-244-CEND1
Caption: genes in WM262 cells, whereas there is minimal binding in WM451Lu cells (Fig. 3c, **Supplementary Tables 1**)
Genes (40): AP2A2, ASCL2, BRSK2, CD151, CD81, CDKN1C, CHID1, CRACR2B, CTSD, DUSP8, IGF2, INS, INS-IGF2, KCNQ1, KRTAP5-1, KRTAP5-2, KRTAP5-3, KRTAP5-4, KRTAP5-5, KRTAP5-6, LSP1, MRPL23, MUC2, MUC5AC, MUC5B, MUC6, PIDD1, PNPLA2, POLR2L, RPLP2, SLC25A22, SYT8, TH, TNNI2, TNNT3, TOLLIP, TRPM5, TSPAN32, TSPAN4, TSSC4

Column: NIHMS263168-supplement-3.pdf-245-CDKN1C
Caption: genes in WM262 cells, whereas there is minimal binding in WM451Lu cells (Fig. 3c, **Supplementary Tables 1**)
Genes (52): ART1, ART5, CARS1, CHRNA10, HBB, HBD, HBE1, HBG1, HBG2, MMP26, MRGPRE, NAP1L4, NUP98, OR51A2, OR51A4, OR51A7, OR51B2, OR51B4, OR51B5, OR51B6, OR51D1, OR51E1, OR51E2, OR51F1, OR51F2, OR51G1, OR51G2, OR51L1, OR51M1, OR51S1, OR51T1, OR51V1, OR52A1, OR52A5, OR52B4, OR52E2, OR52I1, OR52I2, OR52J3, OR52K1, OR52K2, OR52M1, OR52R1, OSBPL5, PHLDA2, RHOG, RRM1, SLC67A1, STIM1, TRIM21, TRIM68, ZNF195

Column: NIHMS263168-supplement-3.pdf-246-OR51Q1
Caption: genes in WM262 cells, whereas there is minimal binding in WM451Lu cells (Fig. 3c, **Supplementary Tables 1**)
Genes (51): APBB1, ARFIP2, C11orf42, CAVIN3, CCKBR, CNGA4, DCHS1, DNHD1, FHIP1B, HPX, ILK, MRPL17, OR10A2, OR10A4, OR10A5, OR2AG1, OR2AG2, OR51I1, OR51I2, OR52B2, OR52B6, OR52D1, OR52E4, OR52E6, OR52E8, OR52H1, OR52L1, OR52N1, OR52N2, OR52N4, OR52N5, OR52W1, OR56A1, OR56A3, OR56A4, OR56B1, OR56B4, OR6A2, RRP8, SMPD1, TAF10, TIMM10B, TPP1, TRIM22, TRIM3, TRIM34, TRIM5, TRIM6, TRIM6-TRIM34, UBQLN3, UBQLNL

Column: NIHMS263168-supplement-3.pdf-247-OR2D2
Caption: genes in WM262 cells, whereas there is minimal binding in WM451Lu cells (Fig. 3c, **Supplementary Tables 1**)
Genes (50): ADM, AKIP1, AMPD3, ASCL3, BMAL1, C11orf16, CTR9, CYB5R2, DENND2B, DENND5A, DKK3, EIF3F, EIF4G2, GALNT18, IPO7, IRAG1, LMO1, LYVE1, MICAL2, NLRP10, NLRP14, NRIP3, OLFML1, OR10A3, OR10A6, OR2D3, OR5P2, OR5P3, OVCH2, PARVA, PPFIBP2, RASSF10, RBMXL2, RIC3, RNF141, RPL27A, SBF2, SCUBE2, STK33, SWAP70, SYT9, TEAD1, TMEM41B, TMEM9B, TUB, USP47, WEE1, ZNF143, ZNF214, ZNF215

Column: NIHMS263168-supplement-3.pdf-248-ARNTL
Caption: genes in WM262 cells, whereas there is minimal binding in WM451Lu cells (Fig. 3c, **Supplementary Tables 1**)
Genes (48): ABCC8, BTBD10, C11orf58, CALCA, CALCB, COPB1, CSRP3, CYP2R1, E2F8, FAR1, GTF2H1, HPS5, IGSF22, INSC, KCNC1, KCNJ11, LDHA, LDHAL6A, LDHC, MRGPRX1, MRGPRX2, MRGPRX3, MRGPRX4, MYOD1, NAV2, NUCB2, PDE3B, PIK3C2A, PLEKHA7, PSMA1, PTH, PTPN5, RPS13, RRAS2, SAA1, SAA2, SAA4, SAAL1, SERGEF, SOX6, SPON1, SPTY2D1, TMEM86A, TPH1, TSG101, UEVLD, USH1C, ZDHHC13

Column: NIHMS263168-supplement-3.pdf-249-NAV2
Caption: genes in WM262 cells, whereas there is minimal binding in WM451Lu cells (Fig. 3c, **Supplementary Tables 1**)
Genes (42): ANO3, ANO5, ARL14EP, BBOX1, BDNF, CCDC34, CCDC73, CSTF3, DBX1, DCDC1, DEPDC7, DNAJC24, EIF3M, ELP4, FANCF, FIBIN, FSHB, GAS2, HIPK3, HTATIP2, IMMP1L, KCNA4, KIF18A, LGR4, LIN7C, LUZP2, METTL15, MPPED2, MUC15, NAV2, NELL1, PAX6, PRMT3, PRRG4, QSER1, RCN1, SLC17A6, SLC5A12, SLC6A5, SVIP, TCP11L1, WT1

Column: NIHMS263168-supplement-3.pdf-250-HIPK3
Caption: genes in WM262 cells, whereas there is minimal binding in WM451Lu cells (Fig. 3c, **Supplementary Tables 1**)
Genes (40): ABTB2, ACCS, ALKBH3, ALX4, API5, APIP, CAPRIN1, CAT, CD44, CD59, CD82, CHST1, COMMD9, CRY2, EHF, ELF5, EXT2, FBXO3, FJX1, HSD17B12, IFTAP, KIAA1549L, LDLRAD3, LMO2, LRRC4C, MAPK8IP1, NAT10, PAMR1, PDHX, PRDM11, RAG1, RAG2, SLC1A2, SLC35C1, SYT13, TP53I11, TRAF6, TRIM44, TSPAN18, TTC17

Column: NIHMS263168-supplement-3.pdf-251-LOC143678
Caption: genes in WM262 cells, whereas there is minimal binding in WM451Lu cells (Fig. 3c, **Supplementary Tables 1**)
Genes (39): ACP2, AGBL2, AMBRA1, ARFGAP2, ARHGAP1, C1QTNF4, CELF1, CHRM4, CKAP5, CREB3L1, CSTPP1, DDB2, DGKZ, F2, FNBP4, HARBI1, KBTBD4, LARGE2, LRP4, MADD, MDK, MTCH2, MYBPC3, NDUFS3, NR1H3, NUP160, OR4B1, OR4X1, OR4X2, PACSIN3, PEX16, PHF21A, PSMC3, PTPMT1, PTPRJ, RAPSN, SLC39A13, SPI1, ZNF408

Column: NIHMS263168-supplement-3.pdf-252-OR4S1
Caption: genes in WM262 cells, whereas there is minimal binding in WM451Lu cells (Fig. 3c, **Supplementary Tables 1**)
Genes (63): APLNR, CNOT12, FOLH1, LRRC55, OR10AG1, OR4A15, OR4A16, OR4A47, OR4A5, OR4C11, OR4C12, OR4C13, OR4C15, OR4C16, OR4C3, OR4C45, OR4C46, OR4C6, OR4P4, OR4S2, OR5AK2, OR5AP2, OR5AR1, OR5AS1, OR5D13, OR5D14, OR5D16, OR5D18, OR5F1, OR5I1, OR5J2, OR5L1, OR5L2, OR5M1, OR5M10, OR5M11, OR5M3, OR5M8, OR5M9, OR5T1, OR5T2, OR5T3, OR5W2, OR8H1, OR8H2, OR8H3, OR8I2, OR8J1, OR8J3, OR8K1, OR8K3, OR8K5, OR8U1, OR8U3, OR8U8, OR9G1, OR9G4, OR9G9, P2RX3, PRG3, SSRP1, TRIM48, TRIM51

Column: NIHMS263168-supplement-3.pdf-253-PRG2
Caption: genes in WM262 cells, whereas there is minimal binding in WM451Lu cells (Fig. 3c, **Supplementary Tables 1**)
Genes (45): CLP1, CNTF, CTNND1, DTX4, FAM111A, FAM111B, GLYAT, GLYATL1, GLYATL2, LPXN, MED19, MPEG1, OR10Q1, OR10W1, OR1S1, OR1S2, OR4D10, OR4D11, OR4D6, OR4D9, OR5A1, OR5A2, OR5AN1, OR5B12, OR5B17, OR5B2, OR5B21, OR5B3, OR6Q1, OR9I1, OR9Q1, OR9Q2, OSBP, RTN4RL2, SELENOH, SERPING1, SLC43A1, SLC43A3, SMTNL1, TIMM10, TMX2, UBE2L6, YPEL4, ZDHHC5, ZFP91

Column: NIHMS263168-supplement-3.pdf-254-PATL1
Caption: genes in WM262 cells, whereas there is minimal binding in WM451Lu cells (Fig. 3c, **Supplementary Tables 1**)
Genes (48): CCDC86, CD5, CD6, CYB561A3, DAGLA, DDB1, FADS1, FADS2, FADS3, FEN1, MRPL16, MS4A1, MS4A10, MS4A12, MS4A13, MS4A14, MS4A15, MS4A2, MS4A3, MS4A4A, MS4A5, MS4A6A, MS4A6E, MS4A7, MS4A8, MYRF, OOSP2, OR10V1, PGA3, PGA4, PGA5, PRPF19, PTGDR2, RAB3IL1, SAXO4, SDHAF2, SLC15A3, STX3, SYT7, TCN1, TKFC, TMEM109, TMEM132A, TMEM138, TMEM258, VPS37C, VWCE, ZP1

Column: NIHMS263168-supplement-3.pdf-255-BEST1
Caption: genes in WM262 cells, whereas there is minimal binding in WM451Lu cells (Fig. 3c, **Supplementary Tables 1**)
Genes (43): AHNAK, ASRGL1, ATL3, B3GAT3, BSCL2, CHRM1, EEF1G, EML3, FTH1, GANAB, GNG3, HNRNPUL2, INCENP, INTS5, LGALS12, MTA2, NXF1, PLAAT2, PLAAT3, PLAAT4, PLAAT5, POLR2G, ROM1, RTN3, SCGB1A1, SCGB1D1, SCGB1D2, SCGB1D4, SCGB2A1, SCGB2A2, SLC22A10, SLC22A25, SLC22A6, SLC22A8, SLC22A9, SLC3A2, STX5, TAF6L, TMEM179B, TTC9C, TUT1, WDR74, ZBTB3

Column: NIHMS263168-supplement-3.pdf-256-RTN3
Caption: genes in WM262 cells, whereas there is minimal binding in WM451Lu cells (Fig. 3c, **Supplementary Tables 1**)
Genes (38): ATG2A, BAD, CCDC88B, CDC42BPG, COX8A, DNAJC4, EHD1, ESRRA, FERMT3, FKBP2, FLRT1, GPHA2, GPR137, KCNK4, MACROD1, MAP4K2, MARK2, MEN1, NAA40, NRXN2, NUDT22, OTUB1, PLCB3, PPP1R14B, PPP2R5B, PRDX5, PYGM, RASGRP2, RCOR2, RPS6KA4, RTN3, SF1, SLC22A11, SLC22A12, STIP1, TRMT112, TRPT1, VEGFB

Column: NIHMS263168-supplement-3.pdf-257-LOC283129
Caption: genes in WM262 cells, whereas there is minimal binding in WM451Lu cells (Fig. 3c, **Supplementary Tables 1**)
Genes (48): ARL2, BANF1, BATF2, C11orf68, CAPN1, CCDC85B, CDC42EP2, CDCA5, CFL1, CST6, CTSW, DPF2, DRAP1, EFEMP2, EHBP1L1, EIF1AD, FAM89B, FAU, FIBP, FOSL1, FRMD8, KAT5, KCNK7, LTBP3, MAP3K11, MRPL49, MUS81, NAALADL1, OVOL1, PCNX3, POLA2, RELA, RNASEH2C, SAC3D1, SART1, SCYL1, SIPA1, SLC25A45, SNX15, SNX32, SPDYC, SYVN1, TIGD3, TM7SF2, TSGA10IP, ZFPL1, ZNHIT2, ZNRD2

Column: NIHMS263168-supplement-3.pdf-258-CATSPER1
Caption: genes in WM262 cells, whereas there is minimal binding in WM451Lu cells (Fig. 3c, **Supplementary Tables 1**)
Genes (49): ACTN3, AIP, ANKRD13D, BBS1, BRMS1, CABP4, CCDC87, CCS, CD248, CLCF1, CNIH2, CORO1B, CTSF, DPP3, GAL3ST3, GPR152, GRK2, KDM2A, KLC2, LRFN4, MRPL11, NPAS4, PACS1, PC, PELI3, PITPNM1, POLD4, PPP1CA, PTPRCAP, RAB1B, RAD9A, RBM14, RBM4, RBM4B, RCE1, RHOD, RIN1, RPS6KB2, SF3B2, SLC29A2, SPTBN2, SSH3, SYT12, TBC1D10C, TMEM134, TMEM151A, TOP6BL, YIF1A, ZDHHC24

Column: NIHMS263168-supplement-3.pdf-259-CDK2AP2
Caption: genes in WM262 cells, whereas there is minimal binding in WM451Lu cells (Fig. 3c, **Supplementary Tables 1**)
Genes (45): ACY3, ALDH3B1, ALDH3B2, ANO1, C11orf24, CABP2, CCND1, CHKA, CPT1A, CTTN, DEFB108B, DHCR7, FADD, FGF19, FGF3, FGF4, GAL, GSTP1, IGHMBP2, IL18BP, KMT5B, KRTAP5-10, KRTAP5-11, KRTAP5-7, KRTAP5-8, KRTAP5-9, LRP5, LTO1, MRGPRD, MRGPRF, MRPL21, MYEOV, NADSYN1, NDUFS8, NDUFV1, NUDT8, PPFIA1, PPP6R3, RNF121, SHANK2, TBX10, TCIRG1, TESMIN, TPCN2, UNC93B1

Column: NIHMS263168-supplement-3.pdf-260-IL18BP
Caption: genes in WM262 cells, whereas there is minimal binding in WM451Lu cells (Fig. 3c, **Supplementary Tables 1**)
Genes (44): ANAPC15, ARAP1, ARHGEF17, ARRB1, ATG16L2, C2CD3, CHRDL2, CLPB, COA4, DNAJB13, FAM168A, FCHSD2, FOLR1, FOLR2, FOLR3, GDPD5, INPPL1, KCNE3, LAMTOR1, LRRC51, MRPL48, NEU3, NUMA1, OR2AT4, P2RY2, P2RY6, P4HA3, PAAF1, PDE2A, PGM2L1, PHOX2A, PLEKHB1, POLD3, PPME1, RAB6A, RELT, RNF169, RPS3, SLCO2B1, SPCS2, STARD10, UCP2, UCP3, XRRA1

Column: NIHMS263168-supplement-3.pdf-261-SERPINH1
Caption: genes in WM262 cells, whereas there is minimal binding in WM451Lu cells (Fig. 3c, **Supplementary Tables 1**)
Genes (51): AAMDC, ACER3, ALG8, ANKRD42, AQP11, B3GNT6, CAPN5, CCDC81, CCDC83, CCDC89, CCDC90B, CLNS1A, CREBZF, DDIAS, DGAT2, DLG2, EED, EMSY, FZD4, GAB2, GDPD4, HIKESHI, INTS4, KCTD14, KCTD21, LRRC32, MAP6, ME3, MOGAT2, MYO7A, NARS2, NDUFC2, OMP, PAK1, PCF11, PICALM, PRCP, PRSS23, RAB30, RSF1, SYTL2, TENM4, THAP12, THRSP, TMEM126A, TMEM126B, TMEM135, TSKU, USP35, UVRAG, WNT11

Column: NIHMS263168-supplement-3.pdf-262-RAB38
Caption: genes in WM262 cells, whereas there is minimal binding in WM451Lu cells (Fig. 3c, **Supplementary Tables 1**)
Genes (52): AMOTL1, ANGPTL5, ANKRD49, ARHGAP42, BIRC2, BIRC3, BKGD, CCDC82, CEP126, CEP295, CEP57, CFAP300, CHORDC1, CNTN5, CTSC, CWC15, DEUP1, ENDOD1, FAM76B, FAT3, FUT4, GPR83, GRM5, HEPHL1, JRKL, KDM4D, MAML2, MED17, MMP1, MMP10, MMP20, MMP27, MMP7, MMP8, MRE11, MTMR2, MTNR1B, NAALAD2, NOX4, PANX1, PGR, PIWIL4, SESN3, SLC36A4, SMCO4, SRSF8, TAF1D, TMEM123, TRIM49, TRPC6, TYR, YAP1

Column: NIHMS263168-supplement-3.pdf-263-MMP3
Caption: genes in WM262 cells, whereas there is minimal binding in WM451Lu cells (Fig. 3c, **Supplementary Tables 1**)
Genes (42): AASDHPPT, ACAT1, ALG9, ALKBH8, ARHGAP20, ATM, BTG4, C11orf65, CARD18, CASP1, CASP4, CASP5, CFAP68, COP1, CUL5, CWF19L2, DCUN1D5, DDI1, DDX10, DYNC2H1, ELMOD1, EXPH5, FDX1, GRIA4, GUCY1A2, INKA1, KBTBD3, LAYN, MMP12, MMP13, MSANTD4, NPAT, PDGFD, POGLUT3, POU2AF1, POU2AF2, PPP2R1B, RDX, SIK2, SLC35F2, SLN, ZC3H12C

Column: NIHMS263168-supplement-3.pdf-264-LOC91893
Caption: genes in WM262 cells, whereas there is minimal binding in WM451Lu cells (Fig. 3c, **Supplementary Tables 1**)
Genes (45): ANKK1, APOA1, APOA4, APOA5, APOC3, BACE1, BCO2, BUD13, C11orf52, C11orf71, CADM1, CEP164, CRYAB, DIXDC1, DLAT, DRD2, DSCAML1, FXYD2, HSPB2, HTR3A, HTR3B, IL18, NCAM1, NKAPD1, NNMT, NXPE1, NXPE4, PAFAH1B2, PCSK7, PIH1D2, PTS, RBM7, REXO2, RNF214, SDHD, SIDT2, TAGLN, TEX12, TIMM8B, TMPRSS5, TTC12, USP28, ZBTB16, ZPR1, ZW10

Column: NIHMS263168-supplement-3.pdf-265-FXYD2
Caption: genes in WM262 cells, whereas there is minimal binding in WM451Lu cells (Fig. 3c, **Supplementary Tables 1**)
Genes (51): ABCG4, ARCN1, ATP5MG, BCL9L, C1QTNF5, C2CD2L, CBL, CD3D, CD3E, CD3G, CENATAC, CXCR5, DDX6, DPAGT1, FOXR1, FXYD6, H2AX, HINFP, HMBS, HYOU1, IFT46, IL10RA, JAML, KMT2A, MCAM, MFRP, MPZL2, MPZL3, NECTIN1, NHERF4, NLRX1, OAF, PHLDB1, POU2F3, RNF26, RPS25, SCN2B, SCN4B, SLC37A4, THY1, TMEM25, TMPRSS13, TMPRSS4, TRAPPC4, TREH, TRIM29, TTC36, UBE4A, UPK2, USP2, VPS11

Column: NIHMS263168-supplement-3.pdf-266-TMEM136
Caption: genes in WM262 cells, whereas there is minimal binding in WM451Lu cells (Fig. 3c, **Supplementary Tables 1**)
Genes (55): ARHGEF12, BLID, BSX, CCDC15, CLMP, CRTAM, EI24, ESAM, FEZ1, FYRD1, GRAMD1B, GRIK4, HEPACAM, HEPN1, HSPA8, JHY, MSANTD2, NRGN, OR10G4, OR10G7, OR10G8, OR10G9, OR10S1, OR4D5, OR6M1, OR6T1, OR6X1, OR8A1, OR8B12, OR8B2, OR8B3, OR8B4, OR8B8, OR8D1, OR8D2, OR8D4, OR8G1, OR8G5, PANX3, PKNOX2, ROBO3, ROBO4, SC5D, SCN3B, SIAE, SLC37A2, SORL1, SPA17, TBCEL, TECTA, TMEM225, UBASH3B, VSIG2, VWA5A, ZNF202

Column: NIHMS263168-supplement-3.pdf-267-EI24
Caption: genes in WM262 cells, whereas there is minimal binding in WM451Lu cells (Fig. 3c, **Supplementary Tables 1**)
Genes (40): ACRV1, ADAMTS15, ADAMTS8, APLP2, ARHGAP32, BARX2, CDON, CHEK1, DCPS, DDX25, ETS1, FLI1, FOXRED1, HYLS1, IGSF9B, JAM3, KCNJ1, KCNJ5, KIRREL3, NCAPD3, NFRKB, OPCML, PATE1, PATE2, PRDM10, PUS3, RPUSD4, SIRAL1, SNX19, SPATA19, SRPRA, ST14, ST3GAL4, STT3A, THYN1, TIRAP, TMEM45B, TP53AIP1, VPS26B, ZBTB44

Column: NIHMS263168-supplement-3.pdf-268-THYN1
Caption: genes in WM262 cells, whereas there is minimal binding in WM451Lu cells (Fig. 3c, **Supplementary Tables 1**)
Genes (46): ACAD8, ADARB2, AKR1C1, AKR1C2, AKR1C3, AKR1C4, AKR1C8, AKR1E2, ANKRD16, ASB13, ATP5F1C, B3GAT1, CALML3, CALML5, CELF2, DIP2C, FBH1, GATA3, GDI2, GLB1L2, GLB1L3, GTPBP4, IDI1, IDI2, IL15RA, IL2RA, ITIH2, ITIH5, KIN, KLF6, LARP4B, NET1, PFKFB3, PFKP, PITRM1, PRKCQ, RBM17, SFMBT2, TAF3, TASOR2, THYN1, TUBAL3, TUBB8, UCN3, WDR37, ZMYND11

Column: NIHMS263168-supplement-3.pdf-269-CUGBP2
Caption: genes in WM262 cells, whereas there is minimal binding in WM451Lu cells (Fig. 3c, **Supplementary Tables 1**)
Genes (42): ACBD7, BEND7, C1QL3, CAMK1D, CCDC3, CDC123, CDNF, CUBN, DCLRE1C, DHTKD1, ECHDC3, FAM107B, FAM171A1, FRMD4A, HACD1, HSPA14, ITGA8, MCM10, MEIG1, MINDY3, MRC1, NMT2, NUDT5, OLAH, OPTN, PHYH, PROSER2, PRPF18, PTER, RPP38, RSU1, SEC61A2, SEPHS1, ST8SIA6, STAM, SUV39H2, TMEM236, TRDMT1, UCMA, UPF2, USP6NL, VIM

Column: NIHMS263168-supplement-3.pdf-270-MRC1L1
Caption: genes in WM262 cells, whereas there is minimal binding in WM451Lu cells (Fig. 3c, **Supplementary Tables 1**)
Genes (42): ABI1, ACBD5, ANKRD26, APBB1IP, ARHGAP21, ARL5B, ARMC3, BAMBI, BMI1, C10orf67, CACNB2, COMMD3, DNAJC1, ENKUR, GAD2, GPR158, KIAA1217, LYZL1, MASTL, MKX, MLLT10, MPP7, MRC1, MSRB2, MYO3A, NEBL, NSUN6, ODAD2, PDSS1, PIP4K2A, PLXDC2, PRTFDC1, PTCHD3, PTF1A, RAB18, SKIDA1, SLC39A12, SPAG6, SVIL, THNSL1, WAC, YME1L1

Column: NIHMS263168-supplement-3.pdf-271-KIAA1462
Caption: genes in WM262 cells, whereas there is minimal binding in WM451Lu cells (Fig. 3c, **Supplementary Tables 1**)
Genes (29): ANKRD30A, ARHGAP12, BMS1, CCDC7, CCNY, CREM, CSGALNACT2, CUL2, EPC1, FXYD4, FZD8, GJD4, HNRNPF, ITGB1, KIF5B, LYZL2, MAP3K8, MTPAP, NRP1, PARD3, RASGEF1A, RET, ZEB1, ZNF248, ZNF25, ZNF33A, ZNF33B, ZNF37A, ZNF438

Column: NIHMS263168-supplement-3.pdf-272-HNRNPF
Caption: genes in WM262 cells, whereas there is minimal binding in WM451Lu cells (Fig. 3c, **Supplementary Tables 1**)
Genes (24): AGAP4, ALOX5, ANXA8, ANXA8L1, CXCL12, DEPP1, GDF10, GDF2, GPRIN2, HNRNPF, MARCHF8, OR13A1, PTPN20, RASSF4, RBP3, SYT15, WASHC2A, WASHC2C, ZFAND4, ZNF22, ZNF239, ZNF32, ZNF485, ZNF488

Column: NIHMS263168-supplement-3.pdf-273-PTPN20A
Caption: genes in WM262 cells, whereas there is minimal binding in WM451Lu cells (Fig. 3c, **Supplementary Tables 1**)
Genes (30): A1CF, AGAP4, AGAP6, ARHGAP22, ASAH2, ASAH2B, C10orf53, C10orf71, CHAT, CSTF2T, DKK1, DRGX, ERCC6, FRMPD2, LRRC18, MAPK8, MBL2, MSMB, NCOA4, OGDHL, PARG, PGBD3, PRKG1, PTPN20, SGMS1, SLC18A3, TIMM23, TMEM273, VSTM4, WASHC2A

Column: NIHMS263168-supplement-3.pdf-274-PCDH15
Caption: genes in WM262 cells, whereas there is minimal binding in WM451Lu cells (Fig. 3c, **Supplementary Tables 1**)
Genes (45): ADO, ANK3, ARID5B, ATOH7, BICC1, CABCOCO1, CCAR1, CCDC6, CISD1, CTNNA3, DDX21, DDX50, DNA2, DNAJC12, EGR2, FAM13C, HERC4, HK1, HKDC1, HNRNPH3, IPMK, JMJD1C, KIFBP, LRRTM3, MYPN, NRBF2, PBLD, PHYHIPL, REEP3, RHOBTB1, RTKN2, RUFY2, SIRT1, SLC16A9, SLC25A16, SRGN, STOX1, SUPV3L1, TET1, TFAM, TMEM26, UBE2D1, VPS26A, ZNF365, ZWINT

Column: NIHMS263168-supplement-3.pdf-275-HK1
Caption: genes in WM262 cells, whereas there is minimal binding in WM451Lu cells (Fig. 3c, **Supplementary Tables 1**)
Genes (36): ADAMTS14, AIFM2, ANAPC16, ASCC1, CDH23, CHST3, COL13A1, DDIT4, DNAJB12, EIF4EBP2, FAM241B, HK1, LRRC20, MACROH2A2, MCU, MICU1, NEUROG3, NODAL, NPFFR1, OIT3, PALD1, PCBD1, PLA2G12B, PPA1, PRF1, PSAP, SAR1A, SGPL1, SLC29A3, SPOCK2, TACR2, TBATA, TSPAN15, TYSND1, UNC5B, VSIR

Column: NIHMS263168-supplement-3.pdf-276-P4HA1
Caption: genes in WM262 cells, whereas there is minimal binding in WM451Lu cells (Fig. 3c, **Supplementary Tables 1**)
Genes (41): ADK, ANXA7, AP3M1, CAMK2G, CFAP70, CHCHD1, COMTD1, DLG5, DNAJC9, DUSP29, ECD, EIF5AL1, KAT6B, KCNMA1, LRMDA, MRPS16, MSS51, MYOZ1, NDST2, NUDT13, P4HA1, PLAU, POFUT4, POLR3A, PPIF, PPP3CB, RPS24, SAMD8, SEC24C, SFTPA1, SFTPA2, SFTPD, SYNPO2L, TMEM254, USP54, VCL, VDAC2, ZCCHC24, ZMIZ1, ZNF503, ZSWIM8

Column: NIHMS263168-supplement-3.pdf-277-PLAC9
Caption: genes in WM262 cells, whereas there is minimal binding in WM451Lu cells (Fig. 3c, **Supplementary Tables 1**)
Genes (45): ACTA2, ADIRF, ANKRD22, ANXA11, ATAD1, BMPR1A, CCSER2, CDHR1, CH25H, DYDC1, DYDC2, FAS, GHITM, GLUD1, GPR15LG, GRID1, IFIT2, IFIT3, KLLN, LDB3, LIPA, LIPF, LIPJ, LIPK, LIPN, LRIT1, LRIT2, MAT1A, MINPP1, MMRN2, NRG3, NUTM2A, NUTM2D, OPN4, PAPSS2, PRXL2A, PTEN, RGR, RNLS, SH2D4B, SHLD2, SNCG, STAMBPL1, TSPAN14, WAPL

Column: NIHMS263168-supplement-3.pdf-278-IFIT1L
Caption: genes in WM262 cells, whereas there is minimal binding in WM451Lu cells (Fig. 3c, **Supplementary Tables 1**)
Genes (46): ACSM6, ALDH18A1, ANKRD1, BTAF1, CC2D2B, CCNJ, CEP55, CPEB3, CYP26A1, CYP26C1, CYP2C18, CYP2C19, CYP2C8, CYP2C9, ENTPD1, EXOC6, FFAR4, FGFBP3, FRA10AC1, HECTD2, HELLS, HHEX, HTR7, IDE, IFIT1, IFIT5, KIF11, KIF20B, LGI1, MARCHF5, MYOF, NOC3L, PANK1, PCGF5, PDE6C, PDLIM1, PLCE1, PPP1R3C, RBP4, RPP30, SLC16A12, SLC35G1, SORBS1, TBC1D12, TCTN3, TNKS2

Column: NIHMS263168-supplement-3.pdf-279-ZNF518A
Caption: genes in WM262 cells, whereas there is minimal binding in WM451Lu cells (Fig. 3c, **Supplementary Tables 1**)
Genes (48): ABCC2, ANKRD2, ARHGAP19, AVPI1, BLNK, BLOC1S2, C10orf62, CHUK, CNNM1, COX15, CPN1, CRTAC1, CUTC, CWF19L1, DNMBP, DNTT, ENTPD7, ERLIN1, EXOSC1, FRAT1, FRAT2, GOLGA7B, GOT1, HOGA1, HPS1, HPSE2, LCOR, LOXL4, MMS19, MORN4, NKX2-3, OPALIN, PGAM1, PI4K2A, PIK3AP1, PKD2L1, PYROXD2, R3HCC1L, RRP12, SCD, SFRP5, SLC25A28, SLIT1, TLL2, TM9SF3, UBTD1, ZDHHC16, ZFYVE27

Column: NIHMS263168-supplement-3.pdf-280-WNT8B
Caption: genes in WM262 cells, whereas there is minimal binding in WM451Lu cells (Fig. 3c, **Supplementary Tables 1**)
Genes (41): ACTR1A, ARL3, ARMH3, BTRC, C10orf95, CUEDC2, DPCD, ELOVL3, FBXL15, FBXW4, FGF8, GBF1, HIF1AN, HPS6, KAZALD1, KCNIP2, LBX1, LDB1, LZTS2, MRPL43, NDUFB8, NFKB2, NOLC1, NPM3, OGA, PAX2, PDZD7, PITX3, POLL, PPRC1, PSD, SEC31B, SEMA4G, SFXN2, SFXN3, SLC68A1, SLF2, SUFU, TLX1, TRIM8, WBP1L

Column: NIHMS263168-supplement-3.pdf-281-CYP17A1
Caption: genes in WM262 cells, whereas there is minimal binding in WM451Lu cells (Fig. 3c, **Supplementary Tables 1**)
Genes (48): ACSL5, ADD3, ADRA2A, ADRB1, AS3MT, ATP5MK, BORCS7, CALHM1, CALHM2, CASP7, CCDC186, CFAP43, CFAP58, CNNM2, COL17A1, DCLRE1A, DUSP5, GPAM, GSTO1, GSTO2, HABP2, INA, ITPRIP, MXI1, NEURL1, NHLRC2, NRAP, NT5C2, PCGF6, PDCD11, PDCD4, PLEKHS1, SFR1, SH3PXD2A, SHOC2, SLK, SMC3, SMNDC1, SORCS1, SORCS3, STN1, TAF5, TCF7L2, TDRD1, TECTB, VTI1A, XPNPEP1, ZDHHC6

Column: NIHMS263168-supplement-3.pdf-282-VWA2
Caption: genes in WM262 cells, whereas there is minimal binding in WM451Lu cells (Fig. 3c, **Supplementary Tables 1**)
Genes (45): ABLIM1, AFAP1L2, ARMS2, ATE1, ATRNL1, BAG3, BTBD16, CACUL1, CCDC172, DENND10, DMBT1, EIF3A, EMX2, FAM204A, FGFR2, FHIP2A, GFRA1, GRK5, HSPA12A, HTRA1, INPP5F, KCNK18, MCMBP, NANOS1, NSMCE4A, PDZD8, PLEKHA1, PLPP4, PNLIP, PNLIPRP1, PNLIPRP2, PNLIPRP3, PRDX3, PRLHR, RAB11FIP2, RGS10, SEC23IP, SFXN4, SHTN1, SLC18A2, SPMIP5, TACC2, TIAL1, TRUB1, VAX1

Column: NIHMS263168-supplement-3.pdf-283-DMBT1
Caption: genes in WM262 cells, whereas there is minimal binding in WM451Lu cells (Fig. 3c, **Supplementary Tables 1**)
Genes (53): ABRAXAS2, ACADSB, ADAM12, ADGRA1, BCCIP, BNIP3, BUB3, C10orf120, C10orf88, C10orf90, CFAP46, CHST15, CLRN3, CPXM2, CTBP2, CUZD1, DHX32, DOCK1, DPYSL4, EBF3, EDRF1, EEF1AKMT2, FAM24A, FAM24B, FAM53B, FANK1, FOXI2, GLRX3, GPR26, HMX2, HMX3, IKZF5, INPP5A, INSYN2A, JAKMIP3, KNDC1, LHPP, LRRC27, MGMT, MKI67, MMP21, NKX6-2, NPS, OAT, PPP2R2D, PSTK, PTPRE, PWWP2B, STK32C, TCERG1L, UROS, UTF1, ZRANB1

Column: NIHMS263168-supplement-3.pdf-284-VENTX
Caption: genes in WM262 cells, whereas there is minimal binding in WM451Lu cells (Fig. 3c, **Supplementary Tables 1**)
Genes (47): ADAM8, AMER2, ATP12A, C1QTNF9, CALY, CPAP, CRYL1, CYP2E1, DUX4, ECHS1, EEF1AKMT1, FGF9, FRG2B, FUOM, GJA3, GJB2, GJB6, IFT88, IL17D, LATS2, MICU2, MIPEP, MPHOSPH8, MRPL57, MTG1, PABPC3, PAOX, PARP4, PRAP1, PSPC1, RNF17, SACS, SAP18, SGCG, SKA3, SPATA13, SPRN, SYCE1, TNFRSF19, TPTE2, TUBA3C, TUBGCP2, XPO4, ZDHHC20, ZMYM2, ZMYM5, ZNF511

Column: NIHMS263168-supplement-3.pdf-285-MTMR6
Caption: genes in WM262 cells, whereas there is minimal binding in WM451Lu cells (Fig. 3c, **Supplementary Tables 1**)
Genes (49): ALOX5AP, ATP8A2, B3GLCT, BRCA2, CCNA1, CDK8, CDX2, DCLK1, FLT1, FLT3, FRY, GPR12, GSX1, GTF3A, HMGB1, HSPH1, KATNAL1, KL, LNX2, MAB21L1, MEDAG, MTIF3, MTUS2, N4BP2L1, N4BP2L2, NBEA, NUP58, PAN3, PDS5B, PDX1, POLR1D, POMP, RASL11A, RFC3, RNF6, RPL21, RXFP2, SHISA2, SLC46A3, SLC7A1, SOHLH2, SPART, STARD13, TEX26, UBL3, URAD, USP12, USPL1, WASF3

Column: NIHMS263168-supplement-3.pdf-286-LOC400120
Caption: genes in WM262 cells, whereas there is minimal binding in WM451Lu cells (Fig. 3c, **Supplementary Tables 1**)
Genes (51): AKAP11, ALG5, CBY2, CCDC122, COG3, COG6, CPB2, CSNK1A1L, DGKH, DNAJC15, ELF1, ENOX1, EPSTI1, ESD, EXOSC8, FAM216B, FOXO1, FREM2, GPALPP1, GTF2F2, KBTBD6, KBTBD7, KCTD4, LACC1, LCP1, LHFPL6, LRCH1, MRPS31, MTRF1, NAA16, NHLRC3, NUFIP1, POSTN, PROSER1, RFXAP, RGCC, RUBCNL, SERP2, SLC25A15, SLC25A30, SMAD9, STOML3, SUPT20H, TNFSF11, TPT1, TRPC4, TSC22D1, UFM1, VWA8, WBP4, ZC3H13
